Source: Rummagene, which extracts columns of genes from supplementary tables. Genes are given as human symbols even where the study used another organism, and not in the table's order.

Genes (332): ARID1A, PICALM, NTRK1, LCP1, PMS1, TNFRSF14, STAG2, KDM5A, ELF4, ATP1A1, ARHGEF12, GPHN, BIRC3, NTRK3, FUS, CCNB1IP1, CIC, LRIG3, AKT1, EZH2, MPL, DDX10, CIITA, CDX2, NCOA4, HLF, PDGFRB, KDM6A, HIP1, EXT1, ABL1, MRTFA, PTEN, BCR, ETV1, FHIT, TMPRSS2, KLK2, BRCA1, KIAA1549, PBRM1, SS18L1, SDC4, FLI1, NF1, BRD4, TSC1, TLX1, ALDH2, FBXO11, ASXL1, BCL10, CD79A, TFPT, NACA, FANCD2, FNBP1, KLF4, EXT2, HMGA2, IL2, RNF43, IL7R, RUNX1, CBLB, ALK, BCL11B, BCL6, NCOA1, TFE3, FGFR2, DICER1, PDGFRA, ATIC, SMARCA4, RAP1GDS1, DDX6, GOPC, CARD11, MAP2K2, MLH1, NRAS, NFKB2, NF2, SLC34A2, MSH2, PIK3CA, FH, ELN, EML4, NSD2, RAF1, ATF1, PAX8, GAS7, IKZF1, KTN1, AKAP9, CLTC, MEN1, GNAS, ARNT, STK11, NIN, FIP1L1, CHEK2, HNRNPA2B1, TCF12, PLAG1, H3-3B, LASP1, KIF5B, U2AF1, TCEA1, MAX, DNM2, MYD88, LCK, ECT2L, PAX5, SMARCB1, CDH11, TSC2, NSD3, FOXP1, CAMTA1, MSN, PAX7, ACSL3, SUFU, KIT, KDR, TFRC, MLLT10, PER1, NOTCH1, CDK12, WRN, TFG, PIK3R1, ZRSR2, MLLT1, PRDM1, BLM, CREBBP, APC, MDM4, WIF1, RB1, TOP1, AXIN1, EBF1, BAP1, TRIM33, MLLT3, TSHR, JAZF1, CBFB, AFDN, CBL, BRIP1, CASP8, ETV5, POT1, REL, MITF, IDH1, LPP, FGFR3, EGFR, CRTC3, TRRAP, EWSR1, ERG, HOOK3, LIFR, FANCG, EP300, ETV6, CCND3, USP6, CARS1, SF3B1, CDK4, SRGAP3, SSX1, MAP2K1, RANBP17, PRDM16, CYLD, TP53, NT5C2, JAK1, ATM, MET, ITK, CHIC2, POU2AF1, EPS15, ABI1, NSD1, RPL5, WAS, TPR, NUMA1, CTNNB1, MYH9, NUP98, BRCA2, PMS2, PRKAR1A, FUBP1, CHN1, CDH1, SETD2, CALR, VTI1A, MUTYH, XPO1, SYK, ROS1, JAK3, TRIP11, RALGDS, CACNA1D, PALB2, NCOA2, PDE4DIP, CEP43, RARA, NUP214, SDHC, MYB, BUB1B, CLTCL1, SET, MED12, DDB2, PBX1, ATRX, NOTCH2, CREB1, CNOT3, TCF3, RET, YWHAE, STAT3, RPL22, NFIB, COL1A1, TCF7L2, ERCC5, CDC73, SMO, CHCHD7, BMPR1A, CD74, ERBB2, TCL1A, TNFAIP3, RAD21, PIM1, DNMT3A, PTPRC, TRAF7, NDRG1, CDKN2C, PCM1, CCND2, CSF3R, PRCC, CBFA2T3, CDKN2A, FCGR2B, CREB3L2, FANCA, MLLT6, PTPN11, FLT3, KRAS, BRAF, JAK2, FBXW7, PHF6, XPA, MSI2, COX6C, MAP2K4, SH3GL1, EIF4A2, CREB3L1, TFEB, VHL, GATA2, MDM2, BRD3, ZNF521, STAT5B, MSH6, TET2, FANCC, ARID2, AKT2, GOLGA5, BCL7A, SS18, BCL9, TPM4, SH2B3, MYH11, IRF4, ELK4, ETV4, CD79B, ATP2B3, GMPS, IL6ST, PPP2R1A, KDM5C, ASPSCR1, ABL2, CCNE1, GATA3, PCSK7, GATA1, GPC3, NONO, FANCE, HOXD13, BCOR, DDX5, SUZ12
Column: supp_gku1206_Supplementary_Table_S1-S6.xlsx-Table_S6-Unnamed_6
Caption: SUPPLEMENTARY DATA

Paper: PMC4267638
